Paper: PMC3733777
Source: Rummagene, which extracts columns of genes from supplementary tables. Genes are given as human symbols even where the study used another organism, and not in the table's order.

Column: pone.0070760.s003.docx-0-Genes
Caption: Not many significant observations were made in other complexes (Table S2 and **Table S3**)  Frequency of non-synonymous USS in Complex IV and Complex V genes. (DOCX)  Click here for additional data file
Genes (5): MT-ATP6 MT-ATP8 MT-CO1 MT-CO2 MT-CO3

Column: pone.0070760.s005.docx-0-Complex_I_genes
Caption: significantly higher in patients than in controls (0.47 vs 0.23, p<0.0001) (Figure 3 & **Table S5**)  Frequency of non-synonymous USS in Complex I genes. (DOCX)  Click here for additional data file
Genes (7): MT-ND1 MT-ND2 MT-ND3 MT-ND4 MT-ND4L MT-ND5 MT-ND6

Column: pone.0070760.pdf-1-Mitochondrial_Region
Genes (11): C2 MT-ATP6 MT-ATP8 MT-CYB MT-ND1 MT-ND2 MT-ND3 MT-ND4 MT-ND4L MT-ND5 MT-ND6

Column: pone.0070760.pdf-2-Unnamed_0
Genes (11): MT-ATP6 MT-ATP8 MT-CO1 MT-CO2 MT-CO3 MT-CYB MT-ND1 MT-ND2 MT-ND3 MT-ND4 MT-ND5
